Paper: PMC12665383
Source: Rummagene, which extracts columns of genes from supplementary tables. Genes are given as human symbols even where the study used another organism, and not in the table's order.

Column: fgene-16-1634874.nxml-TABLE_2-Exposure; fgene-16-1634874.nxml-TABLE_2-id_exposure; Table9.xlsx-Sheet1-Unnamed_0; DataSheet2.csv--gene
Genes (7): BIN2 CAPN12 CXXC5 KLRC1 KLRD1 PRF1 SLFN5
